Gene lists read by software from the paper's tables and supplementary files (Rummagene). Names were converted to human gene symbols, whatever the organism studied; row order is not kept.

Genes (17): NUP88 NUP98 EED CCNK KDM1A RIC8A MMS19 DIS3 CDK12 ATXN2 CDK7 IPO7 ATMIN CCNH NF1 SUZ12 GNA12
Column: 13073_2024_1371_MOESM3_ESM.xlsx-Table_S2-Table_S2_Guide-RNA_target_sequences_for_the_validated_synthetic_viable_genes

Genes (35): RFC3 POLI SFR1 RFC5 XRCC4 CCNH FANCA CCND2 PMS2 SETMAR SUMO4 GAR1 MSH3 ERCC8 PARPBP PIAS2 CCNA2 EXO1 POLE ZSWIM7 STN1 POLR2C H2AZ1 CNOT7 TP73 NUDT1 UBE2N PER3 RPA3 POLK TERF2IP CCNA1 SHPRH POLL SMARCAD1
Column: 13073_2024_1371_MOESM4_ESM.xlsx-a_OV_cytobands_deletion-DDR_Genes

Genes (40): MAF GAS7 CAMTA1 RPL22 ETV6 RAC1 PTPN11 VHL IL2 CEP43 RB1 MAP2K4 ZFHX3 QKI TET2 PCM1 SMAD2 LEF1 ETV1 FOXO1 TLX1 CDH11 EZR HEY1 BTG1 TBX3 SH2B3 SETBP1 RAP1GDS1 MALT1 CBFA2T3 MYD88 CDKN1B HRAS PIK3R1 CARD11 CTNNB1 FAT4 FH SMAD4
Column: 13073_2024_1371_MOESM4_ESM.xlsx-a_OV_cytobands_deletion-COSMIC_Genes

Genes (21): MGMT TDP1 NPM1 MSH3 RFC3 CCNH CDC25B CHEK1 MRE11 PPP4R2 CCNA1 POLK NSMCE4A HMGB1 NCAPD3 PARP3 NFRKB XRCC4 UIMC1 SMARCA2 RAD51B
Column: 13073_2024_1371_MOESM4_ESM.xlsx-b_ER_cytobands_deletion-DDR_Genes

Genes (21): APC CTNNB1 ZBTB16 HSP90AA1 FGFR2 ARHGAP26 RB1 TSHR MAML2 YWHAE FHIT BCL11B PICALM AFF4 DDX10 CACNA1D TLX3 HRAS GAS7 FOXO1 BIRC3
Column: 13073_2024_1371_MOESM4_ESM.xlsx-b_ER_cytobands_deletion-COSMIC_Genes

Genes (12): POLR2K MSH6 MMS22L NSMCE2 BRIP1 REV3L RAD51C RFC4 RAD21 CCNC RRM2B POLG2
Column: 13073_2024_1371_MOESM4_ESM.xlsx-d_ER_cytobands_amplification-DDR_Genes

Genes (9): NDRG1 STRN PPM1D AXIN2 MYC FBXO11 CLTC UBR5 EXT1
Column: 13073_2024_1371_MOESM4_ESM.xlsx-d_ER_cytobands_amplification-COSMIC_Genes

Genes (586): WBP4 TMEM242 MAP1B ELP3 CMIP TADA2A MBLAC2 CCNH CTR9 UBE2I ZNF174 FAM220A PSKH1 ACAA2 ALDH3A1 RPA3 FAM120B RNPS1 CFAP263 TNRC18 SPAG5 COG6 ENTPD4 PGRMC2 ERI1 TET2 MALT1 WTAP C18orf54 DAGLB RFC3 DNAJA3 KLF5 TRAPPC13 EZR THOC6 FGF17 ZNF830 TULP4 CCKBR LUC7L SLC16A13 ELMO3 SUFU ATP6V0C ASAH1 CNOT7 PROSER1 B9D1 BDH2 DNASE1 DACH1 ZNRF1 RFXAP AGGF1 DIMT1 HCFC1R1 IPO11 CEP43 AXIN1 SLC30A5 RAB11FIP4 GOSR1 WDR59 SAP18 ZNF596 ZNF319 UFM1 DDX19A PHAF1 FHIP2B MYO5B FLYWCH2 RBAK MAP3K4 DBNDD1 RPAIN AP3B1 PDIA2 TDRD3 RCBTB1 KCTD5 C17orf107 PDE4D SUZ12 CCDC154 BLTP2 FCHO2 BRAT1 CLDN7 TRAP1 GLYR1 VASN COXFA4 CCAR2 ZNF214 NLK SCO1 FAM222B GIT1 CHTF18 MMP15 SEC31B CCDC25 MAPK8IP3 CHLSN VAC14 TIAM2 CAB39L UBALD1 VWDE VWA8 DYM CWC25 PIP4K2B ZNF853 MANBA SYNRG SKIC3 MRPS34 UBE2G1 NEK3 PPIL4 GLCCI1 SARM1 COX19 DVL2 TMEM9B SPG7 TNFRSF10B SMAD2 PPP3CA NEDD4L MON1B KDSR SLC25A37 ARB2A CXXC4 PSMD13 RMND1 EIF3F UTP14C PIGQ SLX4 TMEM102 PDPK1 CUEDC2 ALG11 DLG4 GINM1 GPALPP1 CFDP1 CAPN15 KCTD9 MBD1 SREK1 ARHGEF10 ALDOC RAD17 INTS15 SMAD4 ZNF12 TRAPPC1 POLR3G FBXL18 ATP7B NUDT16L1 ZNF594 XRCC4 KBTBD6 PDS5B GFER SUN1 PDPR RASA1 HDHD2 CBFB KBTBD7 MSL1 MRPS31 ZNF778 PHF12 ARL3 RHOBTB2 GPS2 FBXL16 STK33 GLG1 NSRP1 TALDO1 NAT1 TCP1 N4BP2L2 CWC27 PIK3C3 AKAP10 LMAN1 CKAP2 CNKSR3 LRCH1 CHRNE BNIP3L SPIRE2 FLYWCH1 CCDC78 SETBP1 DEAF1 CNTROB POLI SUGT1 ZDHHC4 DUS2 ZG16B IFT140 GABARAP AIMP2 BORA PDE8B TOLLIP C8orf58 AATF ZNF18 BIN3 FAHD1 CLCN7 TRAF7 UNC119 MSLN ADAT1 ZFYVE16 RNASEK FBXO25 PGAP3 GET4 NUFIP1 PGAP6 MARVELD2 PPFIBP2 SNX9 RNF216 E4F1 SUPT20H DDX19B PCM1 ZDHHC2 ZNF532 NFATC3 C1GALT1 FAM167A PTCD2 C16orf46 TNKS FDFT1 FAM86B1 ERICH1 TRIM23 ZFAND2A CDKN1C FHIP1B IFT88 INTU NEK8 BRICD5 RHBDL1 PSMD7 GFM2 ERCC8 NEIL2 PDP2 EXTL3 IFT38 DIS3 DEPDC1B ZSWIM6 FAM124A CDH1 KLF12 SDK1 AIG1 RPS23 EXOSC6 SEC24B ERAL1 ZBTB7C STARD3 POLR3K NUDT7 PHF14 IPO7 ZNF213 TSSC4 KDELR2 ZNF597 CXXC1 TNPO1 ARFIP2 USP42 CLDN23 NHERF2 TMEM106B XPO4 UBN1 RRP8 SPSB3 ZFP1 KATNA1 VMA12 SOCS7 ABHD15 RNF135 SIGIRR PHF23 NFKB1 JADE1 MOB2 PIBF1 MIOS BLTP1 TRAF4 PLEKHG4 CCDC125 ESCO2 RNLS MYBBP1A CHST12 CLN5 TIGD7 HMOX2 PCMT1 NAGPA PPA2 TRIM6 FECH IQGAP2 ANKRD13B TRIM3 NLN PTEN ZBTB4 ZBED5 MCCC2 POC5 SETDB2 LTV1 ESD CSNK2A2 NUP98 MPG SMIM15 COG3 SLITRK6 AP5Z1 PAPSS1 CD151 ROGDI TSC2 CCDC102A MED4 IQCE ZNF395 GGNBP2 AGPAT4 NHLRC3 TSR3 AFG2A UTP15 BLMH PIGN ATP1B2 FLOT2 FBXO16 MPRIP UTP6 SOX15 HMGCR ALDH3A2 NDUFB8 B4GALNT4 MGRN1 FRY PNMA2 SH2D4A NF1 ANKRD50 KATNAL2 NDFIP2 ICA1 MPHOSPH8 TOM1L2 ZC3H13 DOK4 ALG1 SASH1 WIPI2 GTF2F2 ST3GAL2 MSH3 TP53 POLK SYNJ2 EIF2AK1 FBXO30 PEMT CCDC122 PPWD1 HSDL1 GFRA2 INTS6 UGT8 SERAC1 XPO7 DIAPH3 TRIM8 SWAP70 IST1 NAA16 SCAF8 VPS37A ZMYM2 KIF2A CTIF NTHL1 TRIM68 JMJD8 PSPC1 COMMD6 TDRP WDR90 TMEM167A WDR24 DECR2 ACADVL RHOT1 MCPH1 RB1 NUFIP2 ESR1 NAA60 ARSK DHX38 CHD3 ANKRA2 CREBBP MAP2K4 ZNF205 FNDC3A CHMP7 BHMT2 POLR3D IGF2R HIF1AN INTS9 KIAA0753 VPS36 RAB40C PRSS21 RPL27A SAT2 PHF10 ARK2N ANKS3 R3HCC1 DHX33 TFAP4 PACRG PMS2 CLN8 NUDT15 TAOK1 TRIM5 TBCK BRCA2 LATS1 DYNLT2 TMEM181 ATG10 MTRF1L ERBB2 KDM6B MRPS27 ARRDC3 TAF15 FXR2 GAR1 ITM2B RAC1 CCNA1 ACTR1A ZFHX3 SIRT3 CDADC1 XKR6 CDIP1 WDFY2 DHRS12 TBC1D24 EPG5 DUSP8 MICU3 NEURL4 MYO1D RAI1 ZMYM5 KPNA3 MTRF1 NUBP2 C17orf75 GNPTG PELP1 PHLPP1 SUPT6H ABCA3 TRIM35 RBM26 CMTM4 METTL14 PGAP2 ZNF500 TMEM161B CTDNEP1 MTMR9 COG8 SYTL3 SUCLA2 TAX1BP3 HAGHL SBF2 LARP1B TUSC3 MTX3 MED1 USP22 SRRM2 FZD3 SERTM1 PGP PSMD11 ZNF263 RIC8A MED11 MBTPS1 LMO7 WDR7 ANKRD11 ELF1 FBXL3 LONRF1 STUB1 GPER1 CCNB1 NTN3 EIF4A1 KSR1 TMEM88 NUP43 WDR27 TUB RHOT2 EPHX2 ZBTB2 CHRNB1 PEX3 NUP88 RGMB JMY GNA12 ARID1B PIAS2 DNHD1 TNK1 CAST KCNAB3 PPP2R2A NAP1L4 ALKBH5 VPS4B CDK7 HMBOX1 DNAAF8 PSMB6 LAMTOR3 ZNF75A FUCA2 AKAP11 SPRYD7 RPL23
Column: 13073_2024_1371_MOESM5_ESM.xlsx-a_OV_bBRCA1_and_bBRCA2-Gene_Symbol

Genes (758): TIMM22 SRFBP1 FDXACB1 ARHGAP32 KCTD6 XTBD1 MUC5B COQ6 HSPA9 PRICKLE2 REEP5 SBF2 CACUL1 TIMM8B HSD17B4 STIM1 BRD10 TMEM63C CCNK CWC27 WDR25 IFT74 TMEM126B ZNF197 NDEL1 SIK3 SCUBE2 GALNT18 KIF3A TUBGCP2 RGMB ATP6V1D ALDH6A1 MOB2 PPP2CA CDCP1 GFM2 BACC1 SLC67A1 CYB5D2 ABHD14A SLC46A3 BUD13 CCDC88C PSMD13 ISCA2 HRAS MED17 DCPS RCL1 CTNNB1 DDX24 ZCCHC10 WDR6 CEP164 RFXAP FLNB CTNS TDP1 ELL2 NFRKB ZFYVE26 NME6 DCAF5 NCKIPSD FHIP1B KIF9 POMT2 SHQ1 GLYCTK CRK MED4 CDC23 PROSER1 ILK SPTLC2 NHLRC3 ARHGEF3 POLK USP19 TUSC1 TRAPPC1 ANKRD42 UTP14C CCDC51 MLH3 ENTPD3 AFF4 GGT6 RCBTB1 TLCD2 EIF2S1 PIH1D2 THG1L MAGI1 NAP1L4 YWHAE PAPOLA ACTR8 PDZRN3 TTC8 ANGEL1 GLT8D1 TOLLIP SLC25A38 PLGRKT ZNF511 IGSF9B SUCLG2 COG3 FHIT ITPK1 TUSC2 MOK ZNF35 ELF1 SRP19 ZDHHC3 RIC8A DCUN1D5 TMED8 FDX1 OSBPL5 ZBTB4 LYRM7 TMEM167A YTHDC2 SNAPC3 MANF ALG9 PRRC1 LRIG1 VWA5A SKP1 DEAF1 ARB2A ERH NUDT15 CFAP68 GTF2F2 INPP5A SMG6 ATXN3 PSMD6 TMEM45B PNMA1 SLC25A29 IFI27L1 NDUFA2 NDUFAF3 WNT5A MTHFD1 TACC2 TMEM102 TRIM23 PLD2 USP43 EIF3F CTBP2 BATF UQCRQ NISCH C9orf72 KBTBD7 TDRD3 UBE2B TMEM229B COG6 MED7 FAM53C UBL3 SS18L2 LARS2 RGS10 TRAPPC4 PARP3 CYB5D1 CNTROB DAG1 SEC24A TIRAP FOXRED1 CCDC112 ABHD14B ZNF620 ACAD8 FAM53B SNRK RASSF1 ARL6IP5 MSH3 TC2N VDAC1 RNF123 ARF4 THOC7 TP53 DHX33 C3orf18 RRP9 VPS26B ZC3H13 ZNF589 MRPL23 CREBZF USP28 ELP6 SIAE PGGT1B ZFP3 MED6 ANO10 CELSR3 INPP5K MYRIP FCHSD1 TMEM218 PALS1 N4BP2L2 ECHS1 RABEP1 ABHD6 CKAP2 IPO7 MICAL2 ALG5 SHPK SPCS1 RAD54L2 SFMBT1 CXCL16 OAT ANKRD9 CEP57 RPS6KA5 SDHD PPWD1 GLOD4 SNW1 NICN1 TMEM41B CINP BKGD PCBD2 RPUSD4 ZFYVE1 VPS36 TMEM9B TBCA ZBED3 FOXP1 PITPNA TRIM66 ZNF594 ZNF839 IFRD2 CTNNA1 BTBD10 CWF19L2 KDM3B XRCC4 SMARCA2 PUS3 TRAPPC13 LIMD1 TEX264 SMARCC1 PBRM1 PSMB6 LIAT1 SLC25A15 STON2 ATG10 PDE8B PPP2R1B EFCAB11 EPS8L2 ZC3H14 CACNA1D ZMYND15 SPATA7 RASSF7 FCF1 CATSPERB TMEM135 GSTZ1 C5orf24 SCO1 NUP88 F2RL1 CLINT1 ATXN7 WBP4 SPA17 WDR55 MAP4 GPALPP1 USP4 PGR FNIP1 TSSC4 PRCP TTC12 NBEAL2 WDR20 MAP3K9 PLAA MAPKAPK3 TECPR2 UFM1 ELP5 DHX30 KANK1 MIDEAS LRRC56 MTRF1 ACOX2 CISH ISOC1 PSEN1 PHF11 NDUFB1 KIAA0753 MTX3 WDR11 DHRS12 PLEK2 SAR1B MAST4 COMMD10 RPSA SAMD15 CCNH EBPL PPFIBP2 GCNT4 TMF1 DICER1 SIRT3 CTC1 ULK4 RPS6KL1 WDR82 VWA8 FNTB POMGNT2 NPRL2 METTL16 CHD3 SIDT2 CENATAC UBA3 QRICH1 EFNA5 BRCA2 RILP DRC12 RAD51B ZNF195 VIPR1 SEC22C RIOK2 SUPT20H HYLS1 HMBS RNASEK IRF7 CSNK1G3 TCTA NRDE2 ARCN1 LYSET NLN RRP8 UBA7 NME5 MED31 SLC25A46 SERPINA11 IL17RB PIGH TMED10 IP6K2 INTS6 AREL1 DEGS2 ADCK1 SLMAP MTG1 PARVA AP3B1 TNNI2 SEMA3G STARD13 EVL PXK DPH1 ZC2HC1C SACM1L NUDT12 PAOX SUCLA2 PJA2 RANGRF ZDHHC21 ZCCHC9 SETD2 ITM2B NEURL4 KIF1C SLC22A5 CAMTA2 PELP1 LEAP2 KIAA1143 RBM15B HEXB NUP98 CD151 ZNF143 RLN2 CCDC122 RCOR1 CLEC3B ABCD4 MINK1 TRIM3 KBTBD3 EIF4E3 ACOT2 FYCO1 SREK1IP1 MPDU1 MST1 SIL1 SEC23IP PTPN23 GIN1 CLMN SYTL2 MPZL2 TTLL5 IKZF5 STX8 GNL3 TMA7 FRMD4B SLC43A2 GLTPD2 DENND5A C3orf62 GABARAP ABR PHF23 C5orf15 RNF167 DDX46 ALDH7A1 GALC YY1 RANBP6 KDM6B SEMA3F BCL9L ST14 WEE1 IMPDH2 AP2A2 DYNC2H1 EXOSC7 RBM6 VLDLR MRPL17 DGKH TMEM42 ZNF202 TMEM126A DALRD3 ZNF608 ERMP1 AK3 AGGF1 AKAP11 PDS5B PFAS CCDC71 TNNC1 BUB3 CTR9 FAM151B GOLGA5 NUFIP1 UBR7 TMEM80 EED FAM204A FAM161B RBM5 SRSF5 RAD50 P4HTM PWWP2B PKP3 MOAP1 KLHDC8B RNH1 RPL27A C2CD2L SLIRP PHF7 PTDSS2 ARFIP2 TTC9 OAF TMEM115 ETF1 APPL1 RAP1GAP2 KBTBD6 TRIP11 TMED7 HEMK1 C5orf63 NLRX1 PPP2R5C ALKBH1 DENND6A SLC25A26 ZNF232 ACYP1 ACOT4 TALDO1 TSC22D1 LNPEP FRY SHROOM1 SLC25A35 SPRYD7 TIAL1 RBM25 CCDC85C IFITM2 RDH11 RNF26 SMPD1 ALG11 MGMT GMPPB CDC37L1 ZNF214 FEM1C SOWAHA ZMYND10 C10orf88 VIPAS39 RAB30 FNDC3A CASP1 CETN3 JDP2 HINFP PNPLA2 UHRF2 SWAP70 WDFY2 ZRANB1 ABHD5 ALKBH8 SLC25A11 NUMB CD81 SPAG7 CHURC1 CHDH BET1L TXNDC17 SKIC3 AK7 SSBP2 NKTR CHID1 PLEKHG3 DNAL1 HYAL3 NEK9 SUGT1 TMEM161B GLRX3 RPL14 TCAIM SLC7A1 TPP1 PDHB KLHL18 RB1 CDADC1 SAT2 MYH10 SLC26A6 PPM1M VAMP2 CCDC12 HMGCR RELL2 EIF2B2 GDF9 LOX MYO1C LIN52 MNT TRAK1 FYRD1 LAMB2 ZZEF1 IQGAP2 SNX2 AKIP1 ANKRD49 SLC39A9 ACAT1 POU2F3 CACNA2D2 HYAL2 MED11 LRRC27 RTN4RL1 SCAP NNMT PPP1R36 TSPAN4 GNAI2 IK TMEM107 RNF141 TXNDC15 PLXNB1 MST1R RAB38 SFXN4 PPIC IRF2BPL DNAH1 NAA16 DLST IFT46 ATG2B DPAGT1 PRPF8 PHRF1 POC5 CTDNEP1 EXOSC8 TRIM5 COX16 ACY1 SRA1 CYB561D2 HSPA4 C1QBP USP47 DERL2 SIGIRR SLC25A20 HYOU1 JMY RFT1 IP6K1 THYN1 CCDC66 SETD3 TRIM13 PRDX3 EIF3A PGAP2 CAAP1 LZTFL1 ENTPD5 ME3 MON1A ZNF619 CIPC EIF5A CHRNB1 FAM174A MCC RBM7 ZBED5 HIGD1A APEH RRM1 ACADVL CCNI2 RNF180 RASA1 GSKIP EPB41L4A DTWD2 ZNF445 UQCRC1 VPS53 JADE2 NEK4 SERPINA1 EIF1B MAX BAG3 ZNF621 BAP1 POLR2A CAMLG SNX19 DYNC1H1 ALAS1 ATE1 GLRX USPL1 DIO3 BRD8 COX7C TWF2 SREK1 MACIR FSTL4 UBE2G1 PDE12 MRPS31 TSR1 LHPP CLDN7 RNF214 TRIM68 PANX1 SNX24 TAF10 HINT1 HARS2 ESD SLC25A22 PPP4R2 VTI1B TNK1 ARIH2 POMP FXR2 EXD2 POLR2L PTGR2 GLRX5 TNFSF13 PRKAR2A NSMCE4A DUSP8 RPS23 CAST KCTD11 TMEM256 TMEM25 UQCC5
Column: 13073_2024_1371_MOESM5_ESM.xlsx-b_ER_BCs_bBRCA1_and_bBRCA2-Gene_Symbol

Genes (1255): PPP1R8 UGT8 TUSC3 ULK4 FRA10AC1 GSE1 ZNF532 ATP6V0C RPL23 ARID1A KLF5 LLGL1 SSH2 RBM19 ARID1B TMEM200B CNKSR3 NUFIP1 ALDH4A1 MARVELD1 CKAP2 CHFR IQGAP2 CDCP1 ZNF263 FRAT2 NOC3L LARS2 CDIP1 NCOR2 C12orf76 DFFA EXOSC10 CHST4 DRC10 MAP2K4 ENTPD1 GPN2 UBE2J2 ABHD15 ANKRD65 DPEP3 RAB40C FBXL18 WSB2 SMAD9 AGR2 KDELR2 TRAF7 TRIM5 NUDT1 RPL14 HELLS SETDB2 TSPAN13 F2RL1 BLTP1 EXOSC6 SLFN12 RBM26 MRPL20 PDIA2 LRRC43 TNPO1 SKI RPS23 PPP1CC GFER NFAT5 PDE4D HECTD2 DYNLT2 CMTM4 LZIC TMEM116 MAPK7 GPS2 SH2D4A ANKRD1 ARB2A TOLLIP ZMYM2 ZNF10 PDCD11 SYF2 CCDC122 AGGF1 RCC1 E2F2 MIOS SDF4 CNOT7 RRP8 INTS15 GPR157 PHF13 PLEKHG5 TMEM161B ZBTB7C ARHGEF10 TESC CHUK SCLT1 UBTD1 RNFT2 CDK5R1 PAX2 NUBP2 TFB1M SIRT3 FBRSL1 NUP88 CDK17 MGRN1 TRAK1 TNK1 CFAP263 CTDNEP1 ARSK PPWD1 INTU HAGHL NFATC3 FBXW8 TRA2A BRAP CSNK2A2 ARFIP2 SERTM1 ADORA2B TMEM50A SREK1 RFC3 HSPG2 CUTC ANKRD13B FAM221A HYCC1 POLR3G TSNAXIP1 SCN5A ZC3H13 PROSER1 EXOG RRP12 NPHP4 NADK RANGRF UQCC6 ERI1 BRAT1 PTPN23 MRPS27 JMJD8 VASN LAMB3 ZNF597 TRIAP1 ZNF605 ZMYM5 KLF12 KIF15 CDA MLXIP TIAM2 RBP7 ZBTB48 SERINC5 PI4K2A ATAD3A HMGN2 NHLRC3 HMOX2 CMIP PARPBP GFOD2 C1GALT1 ANO10 CD151 CCDC102A AGTRAP DHX33 SLC25A33 POMGNT2 REEP4 NEK8 PDCD2 ZDHHC3 TAX1BP3 SKIC3 CLSTN1 TRIM8 FAM216A LRRC47 UBE2G1 RMND1 COX20 JAZF1 RAD17 MCCC2 PTAFR CHTF18 TRAM1L1 SLC30A1 RPS6KA1 KDM2B UTP6 SPIRE2 MANBA PHF14 ZNF660 TAF1C SSU72 SMAD4 RASA1 WWP2 PLXNA2 MVK PEX14 NOLC1 KAZN CCDC92 ERBB2 GPR153 CCAR2 SIRT4 AGR3 AKAP10 NAA25 GPR3 KATNA1 GTF2F2 CCNJ TAF10 CHRNB1 COX19 RCBTB2 SUGT1 RHOF ZSWIM6 MED9 SLX4 PRKCZ HDHD2 MORN3 PLEKHG4 TMEM97 COG6 PIK3R1 CENPV SYNRG CUEDC2 GATC PCM1 PADI3 TCAIM ZNF18 BET1L LAMTOR3 CHLSN C1orf174 MYBBP1A ALG11 CEP43 SLC16A13 ICA1 KIAA2013 ZNF84 PLEKHM2 SCYL2 CDKN1C ATXN2 ENTPD7 RNF34 LCOR KIF2A PRKAR1B COL25A1 CROCC CDH1 INTS1 GFRA2 EIF1B ANKLE2 FGFBP3 FLYWCH2 ZDHHC4 KIF17 PHF12 TCP1 MACC1 FHIP2B POLR1F ALKBH5 ZBED5 PGAP2 DUSP14 ERP29 PLEKHN1 FBXO30 EIF2AK1 RNF152 MALT1 EPM2AIP1 PANK4 LDLRAP1 DLEC1 COG8 JADE1 ZBTB17 TRIM23 FBXL3 EXOSC7 TNFRSF10D SPAG5 DYM SEC22C ZKSCAN7 ELF1 CREBBP TNRC18 LRCH1 SLC41A2 CBFB IGF2R TCTN2 SIPA1L1 SARM1 CDH3 STMN1 PAQR7 SRSF9 FZD3 HHAT PSKH1 ANGEL2 PIBF1 CEP85 UBR4 TCP11L2 AHR NR2C1 LMAN1 DDX51 SYTL1 PTH1R BDH2 RPP30 NDNF DACH1 UBE2I USP44 PEX3 ZNF319 NAP1L4 CCDC125 TRIM13 ARRDC3 CAMK1G ANK2 GOLGA3 KIF1B GOT2 DDX19A FCHO2 FBXO16 POC1B GAR1 MMAB XKR6 ADAT1 TMEM242 MRPL23 SDK1 EPHX2 DPCD VWDE SMARCAD1 SLC25A34 AUNIP DEAF1 TPCN1 ANKRD50 DMTN N4BP2L2 SAT2 GMEB1 DDX19B R3HCC1 PGD WDFY2 MPRIP MAPKAPK5 FAM222B KLHL18 LARP7 TRMT10A BRICD5 TMEM120B ST3GAL2 TAS1R3 HIVEP2 ZNF214 SP4 SPRING1 SSH1 DNAJC8 VAC14 MMS19 ELP6 KSR1 ADD3 UNC119 PPA2 RNF180 GOLGA4 LDLRAD2 FAM167A CASZ1 RNF135 CAMTA1 ZNF75A KCTD10 RCAN3 ENKD1 FAM124A DDX55 OSBPL3 IFNLR1 GLYR1 BRI3BP MAPK8IP3 PIGN ACAP3 PCMT1 FBXO44 FLVCR1 GBF1 GOT1 SASH1 EMC1 CENPH USP22 DNMBP TTC21A DFFB PHACTR4 UNG ATP6V0A2 PPRC1 SKA3 SLC9A1 GNB1 PNRC2 RAI1 TRNP1 LUZP1 PYROXD2 IPO11 IQCE ZNF26 MAD2L2 DRG2 ADH5 ARHGEF16 MLH1 ATP8B1 ELP5 PHF10 PDIK1L USP42 TRAPPC1 WDR7 RNF223 CBX3 ZNF593 APPL2 RCOR3 GGNBP2 NLN CAST SLC30A5 RFC5 VPS4B VPS33A DTL WDR24 ZDHHC18 BLTP2 DECR2 CTIF SEC31B ARHGAP19 NFYB TMEM222 NOPCHAP1 HBQ1 ZNF35 PGAM5 ILK USP30 VILL ISCU MTRF1 ZBED3 SYNJ2BP ANKMY2 MTHFSD DNAAF8 MICU3 XKR8 BIN3 ACADVL ALDH3A1 SIGIRR TOMM7 ATP7B COXFA4 BLMH C18orf54 PLCD1 EPG5 FHIP1B PRDM4 PGP PEX10 PPTC7 MTRFR PIGQ TRAF5 ICMT BLOC1S2 KLHL21 CDK11A ALKBH2 SLC25A38 MEGF6 FUCA1 CLN8 ACADS SYNPO2 ZFP1 BZW2 VMA12 RNH1 PDS5B C16orf46 NDUFA12 SUCLA2 ZNF621 VSIG10 DVL1 ANKRA2 ESPN TMEM181 HMGCR COX15 FAM131C RAP1GAP TNKS2 METAP2 TTLL10 PIAS2 MC1R LMO1 ZNF778 WDR27 SFXN3 MRPS34 NEK2 NIPAL3 AKAP11 GNA12 UBN1 SETD6 TNFAIP1 SEMA4G CFDP1 DNASE1 PDE5A CXXC4 PITPNM2 SERAC1 ACACB RPA2 KLHL7 DUSP8 GORASP1 THAP3 RASD1 WIPI2 CASP6 ELMO3 INA HNRNPU PGRMC2 FGF17 AKR7A3 CENPT SRSF10 KCNQ1 FAM86B1 PACRG UNC119B SUPT6H TNFRSF10B MTHFR NPW PHF23 SPMIP4 MORN4 NUP37 ITM2B MSL1 MARVELD2 B3GALT6 ZNF620 PSMD11 ACAA1 RNF216 C4orf33 TAF15 GCSH CYB5R2 ATP6V1B2 FECH ATP2B1 PCGF6 TRIM3 CAB39L SART3 UBE2N MED13L NDRG4 ATG10 AHDC1 ZNF268 ZBTB2 ACOT7 STARD3 ACTL8 TUB ZDHHC16 IPO7 RIC8B TMEM167A TERF2IP OXSR1 PEBP1 AGRN B4GALNT4 RHOT1 PPP2R5A NF1 SLC45A1 IFT81 KAZALD1 ECE1 RILPL1 AIMP2 SESN2 DIABLO ZNF395 DHDDS C17orf107 CAPZB PIK3CD ATP2A2 SLC25A3 TRIM68 ZNF232 TRAP1 MRPL42 SLC6A20 RPAIN AFG2A MED11 FBXO25 FICD SYNJ2 DDI2 FBXO42 KLHL17 NT5C2 SUN1 KIAA1143 CCKBR TPPP3 COX6A1 AP3B1 APBB1 PPP3CA PDP2 SLITRK6 NOC4L FBXW4 SZRD1 ZNF213 MRPL51 HIF1AN LYRM9 AVPI1 YTHDF2 KDM1A ADAT2 UBE3B ZNF287 UTP15 GIT1 APAF1 TRAF4 GPATCH3 ZNF502 TNKS PAFAH2 CRY1 EIF4A1 VPS37A ANKRD13A SMTNL2 BBS7 EIF3F PAPSS1 NFKB2 CLCNKB TAX1BP1 NEK3 MAP1B KIF9 PTPN11 TALDO1 PROCA1 RASAL1 NEDD4L MCPH1 MRPL43 TXNRD1 CTNNB1 NFKB1 TBC1D12 PSMG3 SLC15A4 ULK1 ZNF197 ZNF174 NT5DC3 TNFRSF25 TMEM201 SGTB SETBP1 MAD1L1 TADA2A METAP1 DHRS12 EPB41 PXN CCR2 POLI ZNF445 PLOD1 SMARCC1 SRM ENTPD4 RHCE ANAPC5 SNX13 AP5Z1 TAOK1 ZDHHC2 CXXC1 NAT1 ARLN UBXN11 ZNF500 PSMD9 NUDT15 ACTR6 SUPT20H PTEN ATMIN INTS9 H6PD FLOT2 MXRA8 BNIP3L MTRF1L ITGB8 MIIP NEURL1 MLEC RITA1 MBD1 NBPF3 PLD2 ABHD5 TDRD3 PNMA2 NAGPA SNX10 EEA1 ZNF664 ZFAND2A GFM2 SCNN1D MALSU1 NLGN2 FAM220A THSD1 SCARB1 BCL7A ALDH3A2 ARL3 HSDL1 SOSTDC1 IGF2BP3 LZTS2 METTL14 IFT140 ELP3 UBIAD1 TBCK ACAA2 SNRK C1orf159 SRSF4 LYPLA2 ZNF596 HOGA1 SNRPF NDUFB8 PIK3C3 FRY SUDS3 FOXO1 GLTP GSTO2 WDR59 GLG1 DAGLB XPNPEP1 TCTN1 SETD2 NEK5 VAMP1 CNNM2 XPO7 SRRM1 RIC8A SLC35E2B CRADD IFT88 ZBTB47 DUS2 FLCN MTMR9 EBPL MYH10 DHX30 UQCC4 LATS2 ZNF12 ACTR1A GTF2H3 TATDN3 PELP1 MECR PCGF5 HMGCL WDTC1 TRAPPC13 LONRF1 CCDC12 KDM6B STX12 RPS6KA2 RER1 SLK ALG1 BHMT2 GPER1 DIS3 PFAS CASP9 TPRG1L LUC7L MPHOSPH8 AATF STK33 WDR48 NAA16 NUP98 GET4 CD46 CHRNE SDHB POLK VEZT TNNT3 NSRP1 THBS4 ANKRD11 NUDC TULP4 RSRC2 SYTL3 AKR7A2 KCTD5 PUSL1 ZNF619 RCC2 MLYCD PDPR NUTF2 CAMK2D FAM120B FUCA2 DLG4 KCNIP2 CCDC154 CHD3 UTP14C HNRNPR LTA4H EFHD2 CIT JMY TP53 CSRNP1 MAP3K4 SNRNP35 SPRYD7 PSMD7 TMEM106B DNAJC16 FBXO6 RBAK SMAD2 TDG PPP2R2A GPALPP1 MYO1D FDFT1 NUDT16L1 NECAP2 TDRP RPA3 ZFYVE27 WTAP PRKAB1 EXOSC1 TMEM278 CCDC126 VPS13D ARL1 KBTBD6 TRIM6 C17orf75 PRDM2 DNAJA3 NLE1 SETD1B ROGDI DRD4 SF3B3 PWP1 XRCC4 BTG1 SORBS1 CLIP1 PSMD13 NMNAT1 POLR3D SBNO1 POLR3K NEURL4 SLC7A6OS NEIL2 CASC3 EPN2 ZNF195 ANXA5 NAA60 TCTN3 PDLIM1 VAMP3 TMED2 PDE8B CEP104 HOMER1 EXTL3 TRIM35 SPPL3 SFRP5 IST1 KBTBD7 DIMT1 ATP13A2 BTRC OTUD3 SLC8B1 RPS6KC1 LIMD1 RHOBTB2 HPD STEAP1B WASF2 CNTROB AP2B1 CWC27 EIF2B1 FNDC3A SPEN ATP1B2 NTN3 PLBD2 FAM76A NR1D1 MBTPS1 ASAP3 SERPINB5 CYP26A1 ATPAF2 VPS37B XPO4 AGPAT4 PITHD1 INTS6 SMPD1 ANKS3 EYA3 ZNF853 LPGAT1 CFI RAB11FIP4 UFM1 MOB2 TOM1L2 ERLIN1 SLC35G1 FOXN4 RERE SFXN2 TBP PUS1 AURKAIP1 FYCO1 SCAF8 CHPT1 TIGD7 TLCD1 DIAPH3 CTR9 NEDD1 ASAH1 FBXO2 LRRC37B NLK RCBTB1 P2RX4 MYO5B ZNRF1 LARP1B GRB7 SEC24B FXR2 AGMAT MSH3 NOC2L IRF6 MZT1 VPS36 DOK4 GALE MUL1 PDPK1 KPNA3 RAB34 CDC42 TMPO CHMP7 EIF3B TMEM240 ANAPC7 AXIN1 TRNAU1AP CCDC78 TMEM231 ZNF501 MRTO4 PRMT7 MTX3 SS18L2 PHACTR2 IFT20 PEMT PSPC1 WBP4 CCDC25 NUP43 CXCL16 ATAD3B SCO1 SACM1L IL22RA1 WRAP73 ELOVL3 FBXO21 CAMKK2 HNRNPA2B1 LATS1 FBLIM1 C12orf75 CDK7 C8orf58 SBF2 ITPRIP HPS1 KATNAL2 PLEKHG1 POC5 COG3 RNF10 STUB1 CHST12 SPSB3 HIP1R CLCNKA WRAP53 LTV1 TRAFD1 ARL4A NOL9 CCNB1 LZTFL1 POP5 RNF207 TMEM102 ERAL1 MSI1 RAB35 MTFR1L TCHP STPG1 SFSWAP PMS2 ORAI1 INTS7 ATAD1 BORA FBXL15 SLC38A7 SUFU DNAJC11 PHLPP1 PSMB6 VWA8 CCNH GLCCI1 AJAP1 CLCN7 R3HCC1L MAP4 MYD88 THOC6 LDB1 SYT8 LMO7 ACVR2B CTNNBIP1 SRRM2 ZBTB40 TM9SF3 MRPS31 BTAF1 MFN2 HIBADH COQ5 KDSR RNPS1 GOSR1 EIF4G3 IDE ARL6IP4 TMEM42 IFT38 DDX54 NPM3 TAF5 ACAD10 EZR SLC29A4 FAHD1 TAF12 ZNF140 DBNDD1 ALDOC KIAA0753 RAN RAC1 POLR3B BANP SMIM15 PINK1 CLCN6 MMP15 PRPSAP2 ERCC8 PGAP6 MPG CTDSPL CCNL2 ALPL DDOST DEPDC1B PSD SLC25A28 DVL2 HP1BP3 STX2 SUZ12 AACS EXOSC8 USP48 CNKSR1 TSSC4 HMBOX1 EID3 SPG7 MAP3K6 MON1B CDK2AP1 DENR ARHGEF19 ATF3 RNASEK ZFYVE16 TMEM88 BLTP3B MTOR SMPDL3B B9D1 POLL MIEN1 ZNF436 TSR3 SCAP UTP20 UBE4B ZNF205 UBALD1 CLIC4 GABARAP MED4 PSD3 TFAP4
Column: 13073_2024_1371_MOESM5_ESM.xlsx-c_OV_bBRCA1-Gene_Symbol

Paper: PMC11351199 (part 1 of 2)
